Paper: PMC10590788
Gene lists read by software from the paper's tables and supplementary files (Rummagene). Names were converted to human gene symbols, whatever the organism studied; row order is not kept.

Column: main.nxml--Item_Code
Caption: aspects of the metacognitive skills were significantly affected by the implementation of SOLEs pedagogy. **Table 7**  Major findings from the experimental group MSAS dataA1C2A2A6B2A3C3C1A7D2D3
Genes (6): C2, DIO3, C3, PLEKHM1, TWF1, DIO2
